Paper: PMC12806554
Source: Rummagene, which extracts columns of genes from supplementary tables. Genes are given as human symbols even where the study used another organism, and not in the table's order.

Column: QUB2-12-313-s001.pdf-0-Gene
Genes (22): SLC45A1 IL36A CUEDC1 EIF4EBP1 RAD23B TAF4B PMM2 GPSM2 IL20RB SNAI3 NEUROD1 SAV1 SLAIN1 FOXI1 LHX2 SPDYE6 LZTS1 PLBD2 ACOX3 DOCK10 CPT2 EPB41L2

Column: QUB2-12-313-s001.pdf-1-Gene
Genes (96): MAN2A1 GJB1 GALNT10 GFPT2 CLDN10 CMTM6 PAQR4 ADPRM PIK3R1 PJA2 CD302 SFRP5 CALD1 TREML2 PEX26 CILP TIMP3 NAB1 FUZ PSEN2 BLMH HCN2 DOK5 FGF1 WASHC4 SLCO2B1 OXLD1 SRSF8 SOAT1 EDNRA SNAI2 AKT3 ZEB1 FARS2 LGALS14 DCP2 CSGALNACT2 DIPK1A LYPD1 SPCS2 OSR2 PPP1R14B CHST15 ORAI2 EHD2 CEMIP XYLT1 ACY1 SH2B3 PARP3 NUAK1 CCL24 C5AR1 HOXB7 NT5C IGFBP6 RBPJL GSTZ1 CALB2 NBL1 KCNF1 ZFHX4 MVD HSD17B8 HSD17B6 RPS6KB2 RHOBTB3 CPEB1 KCNG2 ACOT1 HIPK1 MORN1 CHL1 ACTA2 ARNT LPAR2 COL3A1 CALML3 MATN4 NDUFA7 CLPS RARRES1 PSME1 ZNHIT2 WDR77 IGFBP4 MTX2 CCN4 CETN2 ALB ZMAT3 BICC1 TOPORS LRIG1 SLC37A4 FILIP1L

Column: QUB2-12-313-s001.pdf-1-Gene_1
Genes (95): PRSS50 PTGFR C8A FAT2 TGFB1 UCP3 NR2E3 HNRNPC TGFB1I1 GTF2H4 PIGZ ZEB2 SLC2A5 AXL HYAL2 PDPN KIF26B UVRAG TELO2 CCNH MICAL2 MIF HOXD3 ST6GALNAC4 TESK2 USP8 PDGFD SCGB1A1 ELMO2 SMARCD2 PICK1 TSKS TAOK3 NFS1 PFKFB4 NID2 FAAH TSGA10 TLX2 GLRX UEVLD CD93 NBEAL2 PTGES2 GIT2 TIMM8B ENPP1 KCNQ4 ZCCHC14 APOC3 SPON2 CCDC40 DNASE1 PUF60 ID3 TTBK2 NPPB SLC5A3 WBP1L JCAD APOBEC3F PCDHB11 PCK2 EYA2 COTL1 TLE6 ALDH1A3 HOXA5 HOXA9 ZNF16 NARF HEXB ITGA5 TRMU SLC25A10 TGM2 NR1D1 TUBB4A VAT1 PDHB NUDT3 AOC3 PMS1 PACSIN3 EFEMP1 NFX1 MMP2 ZNF76 SERPINA4 RNF186 SCARB2 HTR2B B4GALT5 SLC7A11 GKN1
